Gene lists read by software from the paper's tables and supplementary files (Rummagene). Names were converted to human gene symbols, whatever the organism studied; row order is not kept.

Genes (6): AGTR1, BICD2, EDNRA, IFI16, PDGFRB, RNPC3
Column: v1.xml-Table_1-Antibodyabbreviation

Paper: PMC6546089
